Source: Rummagene, which extracts columns of genes from supplementary tables. Genes are given as human symbols even where the study used another organism, and not in the table's order.

Genes (8): CYP1A1, CYP1A2, GNLY, ISG15, OAS2, RSAD2, SAA1, UBE2L6
Column: oncotarget-08-114787.nxml--Primer_name
Caption: designed using Primer Premier 5 software and are shown in Table 2 and Table **3**  Primers designed for the validation of differentially expressed genes by RT-qPCRGNLYUBE2L6CYP1A1CYP1A2ISG15OAS2RSAD2SAA1β-actin

Paper: PMC5777732
